Source: Rummagene, which extracts columns of genes from supplementary tables. Genes are given as human symbols even where the study used another organism, and not in the table's order.

Genes (9): ABCB11 ABCC2 SLC10A1 SLC22A1 SLC22A7 SLC47A1 SLCO1B1 SLCO1B3 SLCO2B1
Column: v1.xml-Table_1-Gene

Genes (5): ABCB11 ABCC2 SLC10A1 SLC47A1 SLCO1B1
Column: v1.xml-Table_2-Transporter

Paper: PMC3227682
